Source: Rummagene, which extracts columns of genes from supplementary tables. Genes are given as human symbols even where the study used another organism, and not in the table's order.

Genes (17): ACTL9, BTG4, CDC20, NLRP2, NLRP5, PADI6, PANX1, PATL2, PLCZ1, REC114, TLE6, TRIP13, TUBB8, WEE2, ZP1, ZP2, ZP3
Column: main.nxml--Gene

Paper: PMC9783144
